Paper: PMC10119310 (part 2 of 5)
Gene lists read by software from the paper's tables and supplementary files (Rummagene). Names were converted to human gene symbols, whatever the organism studied; row order is not kept.

Column: 41598_2023_33059_MOESM4_ESM.xlsx-KEGG-geneset-SPP1
Caption: contained the information of 186 KEGG pathways and the corresponding gene sets (Supplementary Table **S1**)  Supplementary Table S1
Genes (147): EXO1 RAC2 HMOX2 HEXA RXRA MAP2K1 IFNA14 PRKX NFKBIA GLUL GSTM3 PYGB RPA4 CRAT PSMB9 TCF7 CYP2C8 FCGR3A MGST3 ITGA2B INPP5J CACNA1E ATP1B1 HSPA2 RPSA MME CSNK1A1 A2M B3GAT2 MAP3K7 IL12A POLR3G PLA2G2D OR2L3 PIGA MGST1 SNAP23 WNT4 STT3B AKT3 CASP6 IAPP C7 AKR1B1 TACR1 NME1-NME2 IL23A BAX CD79A RAC3 IL12B HLA-DQB1 ENPP7 PRSS3 BTRC PAK6 NADK ITGA4 TPO AKT1 MDM2 CTBP1 DCP1A MMP9 C9 MUS81 RAPGEF1 RB1 PTGS2 DGAT1 SLC9A3 MCM5 PRKCG LDHAL6B ARPC1B APOA5 PYGM ACAD8 ATP6V0A2 HK3 ITPR3 TAF7 MYL12A ALDH7A1 AKT2 TNFRSF17 AP3B1 SOS1 EDNRB G6PD ADH4 SCIN GAD2 TARS3 PLA2G2F UGT2A3 ERBB2 NRAS MT-CO1 CTH VAV1 ALDH3A2 TP53I3 NME1 UGT1A1 UGT2B17 KMT5B UBOX5 SRP72 CADM1 TNFRSF1B PRPF38B IFNA7 ST3GAL3 IFNA6 ITGA5 HLA-E AHCYL2 GALNT2 POLD2 ALDH3B1 MTAP CHP2 GRB2 ABCC4 SMAD4 MAPK13 ACTN4 AXIN2 MSH6 MT-ATP6 MDH1 ASMT CYP11B1 RAG1 AGMAT MAP2K2 HSD11B1 NFKBIB PLA2G6 PSPH KCNB1 AVP ITGB1 MAML1 BRAF MAPK11

Column: 41598_2023_33059_MOESM4_ESM.xlsx-KEGG-geneset-IKBKE
Caption: contained the information of 186 KEGG pathways and the corresponding gene sets (Supplementary Table **S1**)  Supplementary Table S1
Genes (146): POLA2 PLA2G4A C1QB OR4K17 ME2 CYP2B6 RPS16 PIKFYVE SEMA3F MGST3 NR5A2 ACSM4 DDB1 TOP3A CTH ABCC5 MAT2B KIR2DS5 EXTL1 WNT10A IL11RA BET1L MAPK13 PLCD3 IFNA7 AKT3 TACR2 PGF PYGM LAMP3 CTNNA1 PLPP1 EMD DLAT CTBP2 ADH4 PLA2G12B RBL1 CSF2 HLA-A LDHAL6B PDGFRB RPS6KB2 MT-CO3 HK2 THY1 UGT1A3 IFNA16 GTF2H1 CTF1 PAOX MT-CO2 MT-ATP8 RELN NIT2 POLE ERBB3 PRG2 ALDH7A1 SUV39H1 AK2 HLA-DPB1 HK1 GSTM2 IKBKB AKT1 AKT2 UGT1A4 TPM2 FCGR3A RB1 ITGA11 GUCY1A2 ZCCHC7 CALML5 ERBIN ATP6V0D1 HLA-DMB NEFM INPP5K CYP2C9 NNMT B3GALT2 CD3D UGT2B11 PLA2G2E CCL14 PLA2G2A RXRB THOC1 KLHL9 UCP1 NOS2 ITGA7 ARPC3 RPS6KB1 PFN1 GPLD1 SUCLG1 NTRK1 CR1 TAS2R16 GRIN2C LARS1 NME2 PRF1 GOT1 PRKX SMAD3 CSNK1G2 MAP2K1 ACACB RASGRP3 STAT6 WNT9B NFKBIE GLYCTK MAN1A2 HSD17B6 POLR3B ECHS1 FMO3 NHERF2 SKP1 NFKBIA FGFR1 CREB3L2 SNCAIP PIWIL4 PSMD2 AGXT PRSS2 STAT5B ADIPOR1 MAP2K2 GALNT3 DEGS1 B4GALT2 SRP68 ADCY4 PMAIP1 HLA-G WASF3 CACNA1B PGM1 IL1A

Column: 41598_2023_33059_MOESM4_ESM.xlsx-KEGG-geneset-NFKB1
Caption: contained the information of 186 KEGG pathways and the corresponding gene sets (Supplementary Table **S1**)  Supplementary Table S1
Genes (139): PSMD3 ATP6V1F SMAD3 ASH1L ACTG1 SYNJ1 PFN2 PLA2G2A UBR5 LDHA TSC1 MAPK13 ADH5 ENO1 CCL15 GSTM5 PIKFYVE B3GALT1 NEIL3 POLR3C CLDN20 KCNQ1 TGFB2 POLE2 EXTL2 MAPK3 CD19 AKT1 APAF1 TKTL1 HLA-DQA1 UGT2A3 DLD PIDD1 ITGA5 WNT9A PPOX GOT1 PLA2G12A TAF6L HK1 SPHK1 MAP2K2 UGT1A10 FGFR2 INPP5K PYCR1 ALDH9A1 SGPP1 SKP2 VPS37D HLA-G MCM7 STX18 RXRG PLPP2 CLTCL1 ATP5PD NRAS MAT2A AXIN2 PYGL ALG10 OR2L8 GALNT17 RAB11B HLA-DMA C1QA DSC2 CSNK1E NFKB2 PIK3R5 RPL27 TAS2R4 MYLK FTCD MYC HMGCS2 KRAS OGDHL PIGC LPL NPY5R ALDH3B2 FLT1 CD3E GSTA3 AK4 F12 ITGA3 RAD54B NODAL NCOR2 PDX1 GRIA2 POLR2A IFNA8 ADCY3 BRAF SKP1 AKT2 ATP6V0A4 PTGS2 C8G COX7B NME3 GRB2 BID ABCA12 TUBB2A MAP3K7 PLRG1 GAA CD81 PAK6 MAPK1 SARDH IKBKB AKT3 UGT2B17 ITGA11 FCGR2A PTGS1 ACOX2 CTBP2 VARS1 RNASE3 PDPK1 CDK4 IL2 PKLR PLA2G10 COX5B UGT2B15 HSD17B7 IQGAP1 VAV2 ALDOA MLYCD

Column: 41598_2023_33059_MOESM4_ESM.xlsx-KEGG-geneset-NFKBIA
Caption: contained the information of 186 KEGG pathways and the corresponding gene sets (Supplementary Table **S1**)  Supplementary Table S1
Genes (138): IL1A ABCG1 PRSS1 POLR3F NFKBIE TGFB1 MDM2 ALG11 KIR3DL1 ATP1A1 ALDH3A2 AKT3 MS4A1 CACNA1C ASS1 NEU4 ARPC2 UGT2A3 PLA2G4B FCGR2B IL24 GALNT1 CNOT4 FBXW11 TPM3 ALDH1B1 SMAD4 F13A1 AMDHD1 MAPK14 PIK3R5 CTNNBIP1 CASP3 CCL14 ST8SIA1 POLA2 STX4 SOS1 PLTP CCKAR ITGB2 SCNN1G CTSL HK3 DSG2 CCDC12 GSTA1 AMT MAPK3 TCF7 MTR IKBKB UGT1A1 PYGL MT-CO1 TGFA KMO FCGR3A COX8C LAMC1 ATP6V0A4 TDG ADH5 LDHA POLD1 EXTL3 CYP2C19 ALDOC ALDH9A1 PLA2G5 GRIN2D ADCY3 LPCAT3 PLA2G2C POLR3C LAMC2 RAC3 PEX11G GSTM1 CCL28 EXOC3 FTH1 ERCC1 IFNA10 HLA-DPA1 IMPA1 SMAD3 MAP3K7 GOSR1 PSMC6 CASP5 AKT2 PFKP SETD1B TPM1 COL5A1 ARRB2 ALDH4A1 CR2 COP1 NCR1 PLCD4 IKBKE NDUFA2 PRKX ARF1 SMAD1 RPS17 ITPR3 LDHAL6A MAP2K2 PDPK1 PIP5K1A ROBO3 PC IL4 PECAM1 ULK2 MDH2 ARNT UBE3A AKT1 PLA2G4A NFKB1 PARS2 BMP8A EHHADH GTF2F2 FGFR1 PRKAG2 RFXANK SLC1A2 ADCY2 CYP2A13 HLA-G UGT1A8 CTBP1 UGT2B11

Column: 41598_2023_33059_MOESM4_ESM.xlsx-KEGG-geneset-PIK3R5
Caption: contained the information of 186 KEGG pathways and the corresponding gene sets (Supplementary Table **S1**)  Supplementary Table S1
Genes (133): PAFAH1B2 DNALI1 SPRED1 ACTN1 OR11G2 UGT1A7 SDHA CBS MAP2K3 CAD MAGOHB MYL12A CUL2 PSENEN GADD45A GSK3B DAAM2 BRAF CANT1 ALDH18A1 FCGR2B CHDH TFRC DVL3 GPI ALG8 JAK1 SUCLA2 IL12B ALDOB KIR3DL2 PERP RAC3 DOT1L CDH1 MAPK1 POLD1 GSTA2 GTF2F1 IFNA17 MYL6 IRS2 CALML5 NDUFA3 ALDH3A2 APEX2 CNOT7 COL4A6 ABCB4 RPL26 GNB3 RB1 CD22 CAB39 CTNNA1 ACACA ITGA2B IKBKB CYP2C8 IFNA13 PLA2G2A UBE2G2 TCF7L2 DLAT AIRE PDPK1 POLD2 F11 WNT9B NUCLEOLIN PRKACA DGKQ AKT2 GNAI1 POLR3G BEX3 HLA-DQA2 UGT1A3 ENO1 HCST RPS6KA2 MYC IMPA2 CASP3 C8B LTBR C1QC POLR2D IQGAP3 GALT ITPR3 PSMD1 HLA-DPB1 CCKBR CHP2 FLT3 TCF7 MAPK13 UGT2A3 RPS6KB2 FGF14 TOP3B ITPKA MAPK3 STAT5A IL5 UGT1A4 UGT2B11 HMGCS1 NCK1 HEMK1 UGT2B10 VPS28 AKT1 TNFRSF1A DMD ADCY1 NEFH ABCB9 GLA ASPA ST3GAL2 CGA PCCB SOS1 ACOX3 UBE2R2 PLA2G2F ADIPOQ ACTG1 MARS2 SNAP25 COX7A1

Column: 41598_2023_33059_MOESM4_ESM.xlsx-KEGG-geneset-TLR5
Caption: contained the information of 186 KEGG pathways and the corresponding gene sets (Supplementary Table **S1**)  Supplementary Table S1
Genes (132): HLA-DQA1 POLR3F LRP1 SUCLG1 SMAD4 MAP2K1 AMACR CTLA4 PIP5K1A MAPK12 UBE2G1 TCF7 DMD AKT2 ADCY3 OR11L1 GADD45G UGT2B7 C8A CACNA2D3 ALDH2 MDH1 ABL1 SMAD2 HLA-DPB1 CHMP2B ALOX12 PRKACB CACNA1C GSR LCMT1 LAMB2 PTK2 NPY1R PLA2G12B JAK2 SSBP1 ALG2 PIAS2 PRKX VEGFD POLD2 IKBKB PIK3R5 GTF2E2 AMPD1 CD79B ACACB PLA2G4A IL10 GNAI2 RPS6KA3 GRIA1 ACER1 RPL24 MDM2 NFATC4 RAC1 PSMC4 WARS2 ACSL5 JAM2 MAT1A KRAS POLR2C IL12A POLR3B PLA2G2D UGT2B15 TCF7L2 HLA-DRB4 MAPK1 ST3GAL1 CFTR TBL1XR1 COX7A2 ITPKB SAT1 NOD2 TKFC ATP6V0A2 SHH ADH1A ITGA7 PKM LIG3 MAPK3 NTSR1 RXRA UGT1A1 CYP3A7 CALML5 CYP2C9 CD79A JAG2 USE1 AP1B1 GRB2 ITGB7 POLR2L STAG1 COP1 UGT1A4 PLA2G4E ITGA11 NSD2 PLA2G5 NFAT5 NDUFA1 ATP1A3 TNFRSF1A CD22 ITPA GNE FGF17 CARS1 HSPA1A CBS TENT4A IFNA14 ALDH5A1 HSPA8 NCR2 ATP6V0E2 PIGR ALDH7A1 HIBCH CCL15 ETNK2 RNASEH2A MTMR7 WNT7A

Column: 41598_2023_33059_MOESM4_ESM.xlsx-KEGG-geneset-TIRAP
Caption: contained the information of 186 KEGG pathways and the corresponding gene sets (Supplementary Table **S1**)  Supplementary Table S1
Genes (130): AKT3 NUDT2 COX4I1 POLE FLT3LG CTH PDE3B PEX5 MAP2K1 DGKB WNT1 CACNA2D3 NAGS SMAD4 FYN UROD MAPK1 MVB12A GNG3 POLR1H NPY2R CTSK RB1 ADCY2 VAV2 FMO5 EI24 ITGAV DLD GRB2 HLA-G NAGK OR5P2 DVL2 LAMB3 ALDH7A1 CAB39L ITGB1 IRS2 F13B B4GALT5 SELL ITGA5 SV2C ASS1 PDGFRB ALDH5A1 PLPP1 NFATC4 UGT1A3 PLA2G4A CSNK2A1 UGT1A1 MAP2K7 ABCB1 PLA2G1B ITPK1 RASSF1 TCF7L2 MAP2K5 PFKP HLA-DQB1 MAPK3 JAK3 LSM7 IARS1 PIK3R5 DPAGT1 COX8C CFL2 CYP2C9 UGT1A6 HDC POLR3F GZMB CALML5 PRKACG MYC TNFRSF13B CSF2 GSS SEC61G PSMB3 LEPR ILK ADH1A IFNA21 CYP3A7 CAMK2A HLA-DRB1 MAPK13 WNT9A ABL2 HLA-DRB5 MMP7 KIT LPCAT2 STX5 RPL29 RFXANK ATP1A2 RELA AHCYL2 MT-CO3 SEMA6D EHHADH ATP6V0D1 PIP5K1B TRIM37 IL2 SUCLA2 GOT2 BTRC DNM2 AMPD3 TAF4B PLA2G12B MAPK14 GFUS GAD1 MMUT MAP3K7 NFKB1 TUBA3D GSTA4 CACNA1D FGF16 MAP2K6 EXOSC8 ULK2

Column: 41598_2023_33059_MOESM4_ESM.xlsx-KEGG-geneset-MAPK14
Caption: contained the information of 186 KEGG pathways and the corresponding gene sets (Supplementary Table **S1**)  Supplementary Table S1
Genes (122): SLC8A1 HLA-DRB3 IL13RA2 FBXW8 CD40LG ABCC1 CPEB1 PHKB SLC11A2 CAMK2B PSMC5 OGDHL RPL28 LCMT2 COL2A1 PIK3CA ADCY3 PLA2G5 BPGM NCK1 FLT3 NFKB1 GRIA2 NUMBL RPS6 TAF6 FLNC UGT1A10 JAK3 UGT1A3 ABCC8 C1GALT1C1 NFATC3 KDR RAC1 CDIPT BDH2 CFL1 IFNA16 GSTA4 TARS2 CHIT1 TCF7L2 ETS1 SESN2 APOE UGT1A1 C8A GPX7 ADCY1 CASP3 KRAS KIR3DL1 RHOD AMPD2 LAMC1 PRF1 ABL1 CTH PIK3R5 CACNA1D ACTG1 CYP2C19 PLD1 CHP2 PRIM1 HMGCS2 RXFP1 PIP5K1B IFNA6 HLA-DRA CFL2 SMURF2 AKR1B1 NTHL1 APOC3 HLA-DQA1 WNT7B CREB1 CHERP PC RFC1 TNFRSF1B COX6C RFT1 TP53 STAT5B FLT4 MLYCD LPAR1 HRAS RRM1 CASP1 VDAC1 AKT3 ASAH2B MAP2K1 ATP6V1H CLDN18 LAMC2 ASNS SCNN1B NFKBIA OR5P3 GSK3B CER1 DGKG INPP5J SUCLG2 C7 PTGS2 UGT2B4 VCAM1 EMD DAO EHHADH UGT1A5 ITGB2 SHC4 PLK1 STX4 PIPOX

Column: 41598_2023_33059_MOESM4_ESM.xlsx-KEGG-geneset-MAPK12
Caption: contained the information of 186 KEGG pathways and the corresponding gene sets (Supplementary Table **S1**)  Supplementary Table S1
Genes (126): SEPSECS GTF2E1 COX5B SOCS4 PRIM2 ITGB1 MT-CO3 SLC8A1 PIAS1 ITGB3 LLGL1 TPO RPL27A E2F3 HSPA9 OR6C1 EGFR CD4 SMAD2 MT-ATP6 MAPK3 MAT2A FLNA IGLL1 ATM GRIA1 PRKX ADCY4 GNPTAB MAPK1 IFNA7 IFNA17 CASP1 ITGA11 COL3A1 SETD1A NOS1 STX19 ABCD2 CDS1 NFKBIB CR1 NRG2 PPAT UGT1A8 HLA-DQA2 SORD CYP2A6 OXCT2 EGLN2 CAMK2D ITGAV DAO GCDH RAB11FIP1 NAA38 ACOX2 SHC3 C8G MAPK14 IDH3G SOS1 PLA2G12A GNAS PLA2G12B ASAH1 ADCY2 UGT1A3 UBE2E3 MAML2 CPT1B DPM3 C6 SMURF1 HLA-DPA1 C7 CYP2C19 PCK2 RAC1 CFL1 PHKA2 LAMA4 AKR1A1 WNT7A COX15 GPX6 AKT1 MAP3K7 HLA-G CARD18 PSMD14 AMD1 KRAS UQCRQ CYP26B1 INPP4B MYL2 ACOT8 RRM2 FAS EHHADH NRAS PLA2G4B SCNN1A PLA2G4E HIF1A RBX1 PLK1 ACACA NME4 IL22 TRMT11 PIK3CB UAP1 ATG4C DOCK2 VDAC2 GLO1 WNT8A GSTM4 INSR PAK6 EIF4G2 RFC3 YWHAQ MCHR1

Column: 41598_2023_33059_MOESM4_ESM.xlsx-KEGG-geneset-RELA
Caption: contained the information of 186 KEGG pathways and the corresponding gene sets (Supplementary Table **S1**)  Supplementary Table S1
Genes (127): ALDH7A1 DYNC2H1 IFNA8 IL13RA1 MAPK12 FLT3 UGT1A7 ATP6V1E2 TAF5 IL10 TRAF6 ACAA1 NME5 ANAPC7 CYP2A7 PLXNA3 EP300 PSMB2 PCK1 FASLG CACNA2D3 GMPPA MAP2K1 C8B ACSM2A C5 CD27 WNT7B KRAS LEP PLPP2 TNFAIP3 CACNA1C UBA52 PQBP1 ENDOG SHC3 TAS2R43 LAMA5 ATG4D NFKBIA CD40 CASP3 LPAR4 OR6C75 GCDH DMD WNT8B MYC SMPD1 SELP ABCB6 WASF3 MT-ATP8 MPST PIK3CD VANGL2 MAPK1 CIITA DGKA MAOB KIR3DL2 PHKA1 LSM1 PLCE1 CAMK2G GOT1 LDHAL6B STAG2 EGLN3 HLA-DQA2 RPS6KA2 ATR HMGCS1 GCLC HMBS GUCY2D MAPK3 DHRS9 RPS6KA1 AKT2 RENBP AKT3 VDAC3 MYLK VTI1B TCF7 COX4I1 NFATC4 MTFMT FGFR3 ADCY1 PLA2G4B KAT2B ATP6V1H ASPA INPP5K KCNMB3 RFC2 CHP2 DDOST GSK3B PRF1 TLR5 HSPA5 LLGL2 IL6 ACO2 ACAP1 ACOX3 UGT1A10 GSTM4 COL4A1 CYP2C8 JAK2 PIP5K1C ITPR3 CYP2C19 FEN1 GRIA3 AKT1 PIK3CA PLD2 TUBA1B FLT3LG FGF10 ACSS3

Column: 41598_2023_33059_MOESM4_ESM.xlsx-KEGG-geneset-TRAF6
Caption: contained the information of 186 KEGG pathways and the corresponding gene sets (Supplementary Table **S1**)  Supplementary Table S1
Genes (126): CCL18 CHIA MAPK14 ELANE UGT1A10 JAM2 GSTK1 TUBB2B MCM2 CREB1 LAMB2 NEFL GRB2 VCL MAPK1 NME1 AGRN CACNA1C HLA-DQB1 GRIA2 PLA2G2F IRF3 CP GSTM3 RBX1 RPL30 DRD1 IFNA10 FCGR3B SLC8A3 SYNJ1 CSNK2A2 KMT5C ALDH1B1 FLOT2 VAV1 PRKACA ACOX3 NFKB1 SUGT1 CHP2 FLNB PFKP COX6B1 LIG1 UGT1A6 TARS1 KRAS DYNC1H1 IL12A NCK1 LAMB1 PCCA ATP5F1D C8G PLA2G1B CACNA1G CD59 POLD4 CACNA2D3 DLL4 E2F2 FGFR1 TAS2R40 BECN2 MUC2 CNOT6L NGF ANAPC5 CREB3L3 CYP27A1 TNNI3 PAK6 FGF11 OR10AG1 MAPK3 GZMB WNT2B BDKRB1 CTSH WNT2 RPS6KA3 CNTF ARRB2 ALDH6A1 WNT8A SMPD1 STAT5A ABCB7 BET1 CD247 TGFB3 GTF2I PIK3R5 CYP2C8 ACSM5 LCK TYRP1 SLC27A2 FLT3LG DPYS EIF4G1 CD74 PLA2G4E NRAS UGT1A8 PLPP3 CTLA4 IL1A SESN3 XPC CTNNA1 LDHA AICDA PTDSS2 ABL2 RBMX ACACB CDKN2A SPN MGAT4B LDHAL6A BMP8A UBE2J2 PSME1 MAOA

Column: 41598_2023_33059_MOESM4_ESM.xlsx-KEGG-geneset-TRAF3
Caption: contained the information of 186 KEGG pathways and the corresponding gene sets (Supplementary Table **S1**)  Supplementary Table S1
Genes (123): PGM2L1 SETD7 WNT3 RAET1L NFKBIA ANAPC7 ALDH7A1 DRD2 GDF5 NRAS TAT EGF LIPC FGF12 OTUD5 ULK3 GTF2H4 CPS1 WNT11 TUBAL3 LHPP ANAPC2 PAK6 PIK3CB HLA-DRB4 LSM4 GSTM3 XPA OR6C76 SERPINA5 GRB2 ITGB1 CTNNA2 IKBKG RASGRP3 GPX5 COL4A2 TYMP C8B IL1A RPL36 TNFRSF1A OLR1 GMPPB CLDN17 ALDH2 AP1G1 CR2 L2HGDH MAP2K7 IL4 AKT3 PLA2G2F VTI1A PSENEN AKT2 SLC25A17 KRAS GRIA1 STAG3 ALG6 CYP2B6 NFKB1 ABL1 ATIC GNAQ RUNX1 LAMB3 MCM4 PRLR ATG3 PLCD4 HLA-DPB1 DTYMK DNMT3L ABCA8 UGT2A3 IRS1 AP2A2 DCTN4 CALML5 DARS1 PTPRB DGAT1 PLCD3 MUTYH ITGB2 HSPA4 GRK7 PTPRC NFATC4 CPE WNT5B MAPK3 ASAP2 KDELR1 NPL ACSL1 CBR1 ATP5PD MAPK8 PRKX INMT FEN1 EXOSC6 H4C16 WNT8B TAS2R41 B4GALT6 CCL17 CACNA1D MAPK12 MYL5 CHEK2 UGT1A7 PSMC3 UQCRQ SHC3 PIP5K1C HIP1 CACNA1F ACACB RAC1

Column: 41598_2023_33059_MOESM4_ESM.xlsx-KEGG-geneset-TOLLIP
Caption: contained the information of 186 KEGG pathways and the corresponding gene sets (Supplementary Table **S1**)  Supplementary Table S1
Genes (121): SPTLC2 OR6C70 WNT2 NFAT5 CPT2 CHP2 MIF DPYD DGKI TBPL1 IL5 IFNA21 DNM3 BDNF NDUFA2 ITGB3 CDKN1A TREX1 CAMK2A C4B TDO2 HLA-DQA1 PGR AP2A2 MAPK8 MPV17 SHC3 ACACA COL4A4 FGF13 MAPK1 CLDN17 NME2 SELPLG HLA-E EIF4E1B PIK3C3 RPS20 RASSF5 GRK7 ADCY3 ALDH3A1 ANAPC4 UGT1A6 HLA-DRB5 CCL20 EGF CNTFR SGK1 UGT1A4 HLA-DQB1 P4HA3 ABCA4 GABARAP ANAPC5 GSTM2 DCLRE1C ATP5F1D CTNNB1 PRKACB PARP1 ALDH7A1 PLA2G4B CTSG UGT1A8 EDNRA PSTPIP1 ITPKA NFKBIB MAPK3 AGL LSM7 ACAA1 LIG1 SLC8A1 DLL3 PRKX NFATC3 DAXX GTF2H2 WNT2B PIK3R5 PCYT2 CD14 TSNARE1 DYNC1I2 NRAS IFNA13 PIP5K1C APPL1 FCGR2A GNAI1 LAMC1 TRAF6 EIF4A3 PSMB5 SKP1 WNT10B HARS2 SOS1 APAF1 NTNG1 MAN2A2 ACTG1 ARRB2 TXNDC12 CAPN2 MYC CTPS1 HIBADH DRD3 PRF1 SHC4 RAC1 ATP6V0D2 TAS2R39 PIK3CD CYP2B6 FGG ORC6 UGP2

Column: 41598_2023_33059_MOESM4_ESM.xlsx-KEGG-geneset-CXCL11
Caption: contained the information of 186 KEGG pathways and the corresponding gene sets (Supplementary Table **S1**)  Supplementary Table S1
Genes (116): AKR1A1 TCF7L2 DRD4 CAPN2 CD55 DRD1 NGFR NAA38 ITGB2 SPTLC1 AKT3 GTF2H3 GRB2 NDUFA3 DAPK3 GSTM2 ALDH1B1 SSBP1 NFKB1 CHP2 YWHAB LCLAT1 PIK3R5 GAD2 CACNA2D2 PARD6B PLA2G2F CR1 PRKACG RELA HLA-DRB3 ABCC8 UBE2QL1 CTSE MAN1A1 PRKCZ STX8 RAC1 CCND1 OR5J2 IKBKG RPS19 SOCS1 PKLR ITGB3 UBE2L3 CTNNB1 MAP2K6 CDS1 GPX1 TGFB2 MAD2L1 ATP6V0D2 POLR1C ARRB1 CAMK2B PSME2 EGFR IL10 UGT1A7 COX5B UGT2A3 GTF2H1 CHRD CDKN2A DCTN1 MAPK1 MAPK14 PSTK GALK2 IFNA14 CCL17 JAK1 PIK3C2B MT-ATP6 P2RX7 COX7A2L NSD3 PIPOX CBR3 STK11 UGT1A5 HLA-DQA2 POLA1 WNT5A FHIT ACAA1 MYL2 SOS1 EGF UMPS PRL PAK1 CTSL DVL1 RPS6KB1 ATP1B4 TUBA3C CPT2 BDKRB2 TAS2R14 SF3A3 SEMA6A PPP1R1A FAS DKK2 CCL19 C4A GSK3B EARS2 HAAO MAPK3 LAMA4 DGUOK WNT3 NFKBIA

Column: 41598_2023_33059_MOESM4_ESM.xlsx-KEGG-geneset-TAB2
Caption: contained the information of 186 KEGG pathways and the corresponding gene sets (Supplementary Table **S1**)  Supplementary Table S1
Genes (113): UGT1A4 GNAI2 MAGI1 DYNC1I1 ENTPD8 ITGB4 TUBB8 GPX2 PPP1CC SMAD2 PRKACA ARRB1 CACNA1C SI CRK AGPAT3 CDK7 AKT1 UGT2B17 H4C15 AP2B1 INSR LAPTM4A SGCD CHP2 CAMK2D PIK3C2G GNAS GFUS SOCS1 NFKBIB STX1B GUCY1B1 RPS6KA1 LCP2 RAC1 CDH2 WNT11 SLC9A1 PIK3R5 ABCC10 ATP5MC3 UGT1A6 PNMT DRD5 OR52A1 RPS18 CREB5 CCL21 CNOT9 CAMK2A NRAS EIF4E2 KRAS NFATC3 ITPKB C6 ATP6V0E1 IL18 CYP2U1 UCK2 TPO CACNA1S UGT2A3 WNT6 RRM2 AKR1B1 NFKB1 FASLG FGF19 DDX46 RELA NDUFA1 HSD17B8 KCNJ11 PIAS1 CPT1B SMPD3 CIRSR HRAS MAD1L1 IL1A HLA-DQB1 STK4 POLR3C ARAF TGFB2 GNRHR WNT5A COX7A2L LAMB4 TCF7L2 LAMA5 GATM MAN2A1 DUSP1 FAR1 DAPK2 PRKX NFKBIE SH2B3 IFNA16 MAPK12 FBP2 CSK IKBKG RPS6KB2 IFNA6 OXCT2 KYNU HLA-DRB1 PSMB4 EHMT1

Column: 41598_2023_33059_MOESM4_ESM.xlsx-KEGG-geneset-TLR7
Caption: contained the information of 186 KEGG pathways and the corresponding gene sets (Supplementary Table **S1**)  Supplementary Table S1
Genes (110): POLE2 MCM3 EPOR CAMK2G HLA-F AKT3 SETDB1 GPX3 NFKBIB ITGB4 EARS2 ALDH1A1 MAPK1 TRHR RBM25 HLA-DRB4 CREB5 TNFRSF13B DAO HSPD1 NME3 CD8A ARAF SMURF1 PIK3CG AGPAT4 ITPK1 HLA-DPA1 MYL10 AKT1 TUBA8 VEGFA NFAT5 TK1 ACOX1 KLRK1 PRKACB OR4M2 MAPK14 AP2A1 LAMB1 STX17 LSM4 CCL23 CALML3 KRAS ATP6V1C2 KDSR HRAS PLA2G2F PGM1 IFI30 CTNNB1 RELN TGFB1 BUB1 CYP2A13 MGLL GNAI1 LDHAL6A GM2A ANGPTL4 RELA DDX3X PIP4K2A ALDH2 C5AR1 NFKBIA AKR1C2 LIG1 FLNC CRKL CCL20 JAM2 ABCB10 AADAT HLA-DRA GNAS IFNE CCND1 CAPN1 PLA2G1B CSK PFKM ATP5MC3 ST6GAL1 DUSP2 EGFR MMUT DLL1 CHP2 UGT2A1 CALML5 TNNI3 CDKN1A DRD2 DAPK1 FBXW11 PRKAB2 CTNND1 CAPN2 IKBKG PPP1CA DCT DRD1 MAPK3 RPS4X DCTN4 GZMB UGT1A1

Column: 41598_2023_33059_MOESM4_ESM.xlsx-KEGG-geneset-TLR8
Caption: contained the information of 186 KEGG pathways and the corresponding gene sets (Supplementary Table **S1**)  Supplementary Table S1
Genes (115): TUBA4A KIR2DL5A CAMK4 POLD1 EEA1 NMUR2 LCMT1 LFNG PIK3C2A CAMK2B DRD5 IFNG APC ATP5MC2 PGS1 PLA2G2D PSMC1 FLNA STK36 GNAI2 MCM6 CCND1 CSNK2A1 UGT1A4 H2AB3 PRKACA PPP1CB CSF2RB CDIPT STUB1 RELA NRAS AADAT PFKL MAPK1 PTEN CYP3A7 TK2 HLA-E IRS4 NFKB1 RAC1 CTLA4 OTC TGFB2 IDH2 OR51S1 CD8B VAV2 ITGB7 ITGB5 PLCG1 PRPF40A CNOT1 EP300 MAPK3 IL11 PRKACG CUL4A IKBKE LAMP1 AKT2 SGCG MCCC2 CACNA1C CCL22 TCF7 PRF1 IFNA7 GUCY1B1 SRGAP3 WNT10B AKR1C1 LPL ACTB SLC27A2 EPRS1 FCGR3A CMAS B4GALT3 BBC3 ZBP1 AXIN1 GBE1 WNT6 CALML5 IL3RA GAB2 AQP2 GNRH2 MAPK8 CDKN2A PIK3R5 THBS1 RETSAT MT-ATP8 RUNX1 TGFB1 MYL5 UGT8 MAPK12 TPH2 POLR3G C5 IRS1 CACNA1F ABCB9 PRKAG3 MAPK7 PKM LTA4H GPAT4 ECI2 ABCD1 PRKAA2

Column: 41598_2023_33059_MOESM4_ESM.xlsx-KEGG-geneset-CXCL10
Caption: contained the information of 186 KEGG pathways and the corresponding gene sets (Supplementary Table **S1**)  Supplementary Table S1
Genes (113): SETD2 CCL19 POLR3D VAV2 PLA2G12A PRKAB1 IL2 SSTR2 GNRH1 ASAH2 YWHAB CAMK2D MARCKSL1 GRB2 TAF4B TNNI3 GRK1 NFKBIA IFNA8 PIP4K2C LPL UGT1A3 PTEN ECI1 TNNC1 HLA-DRB4 GNAS GNAQ ALDH9A1 AKT2 HLA-DPB1 JAG1 PDE3B FAS PTGES APAF1 RDH12 GPX4 ITGB3 PSMB7 PIK3R5 CYP1A1 PIK3R3 ABCA13 PXN EGF ATP6V0E2 NCK2 CSF2RA CUL4B HLA-DRB5 ACOT12 IKBKG EPAS1 UGT1A9 TJP1 CXCL12 BDKRB1 TRAF2 PRODH2 UGT2B15 CPT1A MCM5 CD247 MYC FARS2 MAPK3 L1CAM GUCY1A1 BCAT1 IL6 RAC1 ACMSD ITGB6 CTSO UGT1A1 RPS4Y1 PKLR AXIN2 NECTIN3 CNOT10 TPO FGF20 MYL2 CBLB IL3 STK36 UBE2G2 LYPLA1 OR4N2 ALG5 CDKN2B TGFB1 GADD45A FLNB ATP5MC1 CSF2 UPP1 POLD2 NFKB1 WNT5B ITPR1 PGM3 PIK3R1 DYNC2LI1 DECR2 VEGFC CAPN1 TRHR PLCG2 LDHC POLR3F THOC3

Column: 41598_2023_33059_MOESM4_ESM.xlsx-KEGG-geneset-CASP8
Caption: contained the information of 186 KEGG pathways and the corresponding gene sets (Supplementary Table **S1**)  Supplementary Table S1
Genes (112): EXOSC7 SETDB2 ALDH3A2 RPS6KA1 B4GALT2 DKK4 AUH SCP2 CCL16 INSRR MAPK1 YWHAB TAS2R38 PCK2 FOXO3 ATP5PD NCK2 HLA-DQA1 AGTR1 ITGB5 MAPK8 ATP5PB ERCC8 PIK3R3 CDH1 CDKN2A RIPK3 RPS5 CACNA1F ATP6V1H UGT2A1 CD40LG POLE CLDN18 CFL2 ARHGDIA TNFRSF10B PIP4K2C GGA2 TCF7L1 PPP2CB GSTM5 CCR10 CAMK2G AKT3 ARAF PRUNE1 FABP1 LAMC2 CSF1R CYP1B1 SNU13 HLA-DRB4 MAML3 PLA2G1B OAT IDH1 PRKG1 GAPDH G6PC2 PRKACB CALML3 CYP3A7 MYH9 IKBKG IL23R ITGB7 SGCA TH ACSL3 VAPA PRKAA1 PTK2B FASLG BDNF IFNA10 TCIRG1 MYL2 NFKBIB INSR CACNA2D2 UGT1A3 CSNK2A2 GPX5 C4BPB FZD10 ABCA9 GPX1 PLD1 KRAS TUBA1C PRKAA2 HLA-DRB1 TGFB2 GUCA1B MYC RELA AREG RAPGEF3 EDNRB BTRC ITPR2 HRAS LRAT CARD9 GNPDA1 SOS1 PSMC2 GLI1 BCL2 SSTR3 PIK3R2

Column: 41598_2023_33059_MOESM4_ESM.xlsx-KEGG-geneset-TICAM1
Caption: contained the information of 186 KEGG pathways and the corresponding gene sets (Supplementary Table **S1**)  Supplementary Table S1
Genes (107): OPLAH CFL1 HLA-DPA1 ABCB5 DHH MYLK CYP3A43 SGCB PLA2G2D UGT1A3 PHKB CCNH OR52R1 PPP2CA C4BPA ACTB CD4 CKM CAD EP300 STS MAPK1 FCGR2B TAB2 COX4I1 ARHGDIB CDK4 NFAT5 ATP6V1E2 ITGAV PRKG2 PDGFA FAH UBE2G1 MYH11 APAF1 NFKBIA HRAS ENDOD1 MADCAM1 PRKACG PNPLA3 TGFB2 CDC23 STAT5B GMPPA LAMC2 KRAS UGT1A10 HLA-DRA HLA-DRB4 HDAC1 MGAT5B BCAT2 CSF3 MYL5 NRAS SSTR1 SMURF1 LSM3 CTSV PRKACA SOS1 PIK3R5 MAPK8 DGKQ RPL22L1 DDB2 ENO3 GNB1 CPT1A CCNA2 IFNB1 ITGB6 CACNA1S RDH11 WNT5B MYL10 GZMB IFNA13 HLA-DQA2 AP2A1 GPX1 PRKAA1 PLOD3 FOXO3 PKM RAB5A VEGFB GANC CPT1C PRPF40B TGFB1 ATP5F1E CSF2 EGFR NFATC2 SMO ARPC5L TGFBR2 PSMB6 ADPRM HACL1 ACSL4 MAP3K14 CAMK2A MINPP1

Column: 41598_2023_33059_MOESM4_ESM.xlsx-KEGG-geneset-CHUK
Caption: contained the information of 186 KEGG pathways and the corresponding gene sets (Supplementary Table **S1**)  Supplementary Table S1
Genes (102): GPI ENO2 MAPK14 CALM3 ITGB4 PLD2 STRADA CSF1R CAMK2B GTSE1 PIAS1 EGFR MAPK1 SOCS3 MYH10 HLA-DQB1 PDE3A TAS2R20 PSMB8 HDAC2 CES1 TGFBR1 C4B CD40 GRB2 NRAS DYNC1LI1 DIS3 CAMK2A CIITA PRKACB ARHGAP5 PDE4B CMPK2 NDUFA2 PTPRZ1 ITGAV NSD1 MYC VEGFA GNAI1 UGT2A1 FZD5 ABCG5 PCK2 ECSIT PPP2R1A IL4 CDIPT PLD1 HLA-DRB1 TP53 GCLM MCM7 TGFB1 PCK1 IL33 UGT1A8 APAF1 UGT1A5 UBE2I CSNK2B GTF2H4 PDGFC ALG9 BCKDHA MAPK3 SOS1 LSM2 CYP4A22 PIK3CG NFATC1 APC RPL26L1 ITGB7 BCL2 ITGB1 HLA-DRB3 GSTK1 MAPKAPK3 HLA-DRB5 G6PC1 PRLR PHKA2 ATP1A1 CBL IRF3 PRKACA CCL21 AP3M1 HRAS GUCA1A GSTM5 PAK5 ACY1 MYL5 PLPP1 GNAS IPPK CDS2 COX5A NFKBIE

Column: 41598_2023_33059_MOESM4_ESM.xlsx-KEGG-geneset-TNF
Caption: contained the information of 186 KEGG pathways and the corresponding gene sets (Supplementary Table **S1**)  Supplementary Table S1
Genes (110): TCIRG1 HLA-DRA PIK3R5 PRL SOCS3 CDKN2A RUNX1T1 PRKACG PLCB2 LAMB2 PRKG2 GPX2 BCL2L1 SOX17 PLA2G12A SRSF8 SYMPK ADCY4 GLI1 SH3GLB1 H4C14 GGT6 PDGFB BCAR1 IFNA14 IFIH1 HLA-DRB5 PYCARD ITGAV FH TCF7 CYP2A6 PSMA6 UGT1A10 HLA-DPB1 PIK3R3 CCND1 TGFBR2 IL5 FABP4 PEX1 DGKQ MAPK3 ENO3 MAPK12 TAS2R50 MCCC1 UGP2 ID3 ITPR1 BUB1 SHC3 SIAH1 C4A PIK3CA IRS4 PHKA1 HLA-DRB3 GTF2H3 CNTN1 PIPOX TP53 E2F3 UGT1A9 VCL RAB5C ARAF NDUFA3 ROCK2 RELA SOCS1 PDE4C UNC5A UBA7 CCL23 MOGS TNFRSF13C INPP4B STAT5A TCF7L2 CD3D SRD5A2 DAG1 NCSTN OR51F2 CAMK2D ARHGEF4 ABCG8 PRKX CTSC MAPK1 CDC42 GNAI3 PIP5K1C ATP6V0D2 UGT1A7 ITGB1 RPS6 HSD17B10 TGFB3 SAT2 PLA2G1B PGAM4 CACNA2D2 LCK PRKACB GMPPB POLR1E IKBKG PLPP2

Column: 41598_2023_33059_MOESM4_ESM.xlsx-KEGG-geneset-IFNA5
Caption: contained the information of 186 KEGG pathways and the corresponding gene sets (Supplementary Table **S1**)  Supplementary Table S1
Genes (101): GNAI3 GNAI2 ALDH9A1 ITGB1 SUFU UBA1 CPT1C CACNA1S ADH7 RELA APH1A NT5C1A PRKCB BDKRB2 CD3E VEGFD GNA15 RPLP2 NLGN2 C5AR1 CSNK2A1 MAP3K14 UQCRHL SMAD5 CD55 PIK3CB FBXO5 MAPK14 MAPK1 CDKN1B ACTG1 VEGFC GBA1 KRAS VEGFA PSMA7 TNNC1 CSF1 WNT16 CSF2RB CAMK2B TUBB1 NAT2 FUT8 VPS4A POLR3GL FGF9 IFNA16 PIK3CA ANPEP HLA-DQA1 FOXO1 UBE2H CYP2A7 AGPAT1 PDE3B STK11 EP300 GNAS SRD5A1 DGKB H2BC3 RAC1 PRPH2 PIK3R1 SOS2 CDS2 UGT1A8 TCF7L1 OR13H1 PGM1 DTX4 GPX3 ENO2 IL22RA2 DUSP7 IL10 E2F2 FOXO3 LAMB2 TIAM1 LAMB4 NUDT12 KCNMB2 TAS2R45 CHEK1 PAK6 MYL10 ARNT IKBKG MET NDUFA1 IL13RA1 CCND1 PIK3R5 GSTA1 HRAS CTNNA2 IL18 SF3A2 PLD2

Column: 41598_2023_33059_MOESM4_ESM.xlsx-KEGG-geneset-IFNA4
Caption: contained the information of 186 KEGG pathways and the corresponding gene sets (Supplementary Table **S1**)  Supplementary Table S1
Genes (99): TAS2R8 SLC25A6 PIK3CB CSNK2A2 IL1B PIK3R3 GNAO1 MFNG KRAS ALDH3A2 HLA-DQA2 DGKB ABCD4 GNA11 OR9K2 TPM4 PPP3CB HCLS1 DNAI1 IL6 TUBA3D CFH ITPR1 TPR ITGB5 CCL22 SMNDC1 CYP3A43 SPP1 RND1 TGFBR1 UBE2J2 SGO1 CTNNB1 UGT1A6 MAPK8 MGAT1 PRKACA WEE2 POLR3A PIK3R5 ARAF RPL22 AP3D1 AGPAT2 PIK3CA BMP4 SOS1 PRKX ARFGAP3 PIK3R2 VEGFB KIR2DL5A MYL10 GGT7 PDGFRA RAF1 CLDN16 COX7B2 CNOT6 H2AX DDIT4 MAPK12 ATP4B ADH6 ADCY8 LAMA2 TNFRSF10A ATP6V1D CAMK2G UTS2R GPX4 PIK3CD ITPR2 RBX1 HLA-DRB3 PPARA RELA UQCRQ IGSF5 PSMB1 PDE4A CACNA2D4 CDKN1A FGF8 PTPN11 IKBKG CD82 PAK1 CSF1 DGKG NFATC4 ATP6V0E1 UGT1A7 UGT2B10 FABP2 HBEGF CSH1 CYP4A22

Column: 41598_2023_33059_MOESM4_ESM.xlsx-KEGG-geneset-IFNA2
Caption: contained the information of 186 KEGG pathways and the corresponding gene sets (Supplementary Table **S1**)  Supplementary Table S1
Genes (95): UQCRHL DGKG CALML3 PRKCA NRXN3 EZR KRAS FGF7 KLRC3 ATP1A3 MYC GNAI1 CKMT1B ASH1L CD3G SEC61A2 TRAF2 TAS2R46 PLA2G1B GSTO2 FST SUFU GNG13 PIK3CD VEGFC RBPJL ATP5F1D CD164 IL3RA CALM3 MCM2 ITPR2 DNM2 BCL2L1 APAF1 IRS2 GSTA2 HSPA6 ADAR PYDC1 TP53 NFATC4 PRLR LDHB PRKACB RELA DGKA BCAS2 ABCD3 PIK3CB RPL23A CLDN23 PTTG1 CFB PLCB1 BCL2 UGT2B7 VDAC1 DCTD MAPK14 PTEN LAMB3 GSTA1 CYP4F3 HRAS HLA-DRB1 MAPK1 ITGB6 NCK2 PSMA8 DHRS4 CTNND1 NUDT2 ATP6V1C2 PLCG1 EGF SKP1 PIK3CA PCK1 BDKRB1 CAMK2D CYP7B1 PKP2 DUSP5 TGFB2 PRKACG H2AZ1 CEL BIRC2 IKBKG HLA-DQB1 TGFBR2 CAMK2A ACTC1 ATP6V1D

Column: 41598_2023_33059_MOESM4_ESM.xlsx-KEGG-geneset-FADD
Caption: contained the information of 186 KEGG pathways and the corresponding gene sets (Supplementary Table **S1**)  Supplementary Table S1
Genes (96): PLPP3 GNA12 CALML3 DUSP6 SCP2 TAS2R7 DGKI PTTG1 SLC25A5 ACTB SORT1 VDAC2 ALDH1A3 ALDH3A1 CBLC CSF3R ADCY9 ADAM10 LSM2 H2BC5 PEX11B PIK3CB BMP2 AXIN1 ALCAM G6PC2 CAMK2G CALML5 FARP2 UGT2B4 CTNNA1 MAPK12 PITX2 CDK2 FGF23 TGFB1 GMPR2 ATP4A HRAS STAT5B ATP6V1A APC YES1 HSPA8 IL3 MAPK1 ATP6V1H ITGB7 RIGI PRKX PPP3CA DCT CCNA1 FAS MET PRL GGT5 CAMK2B APAF1 POLR2B HLA-DRA UGT1A6 RAF1 PLCG2 NCBP2 CDKN1B TNNC1 CTNNA3 TGFBR1 VEGFB CDK6 EZR GPAT2 TCF7L1 ARHGEF2 PTK2B ACTG1 PLA2G4E ARF6 CSNK1A1 PYCR3 IFNGR2 TNFRSF10D BDKRB2 FGF6 HLA-DRB4 COL11A1 RPL18 CYP1A1 UGT1A9 CPB2 IFITM1 PRKAB2 LAMC1 TRAF6 GJD2

Column: 41598_2023_33059_MOESM4_ESM.xlsx-KEGG-geneset-IFNA1
Caption: contained the information of 186 KEGG pathways and the corresponding gene sets (Supplementary Table **S1**)  Supplementary Table S1
Genes (93): DCP2 MAOB VPS36 CSF2 RELA CD4 G6PD PPP2R1B TRAF6 GAPDH ALDH3B1 ATP5F1A SELE CHEK1 PRKCB LCP2 HLA-F HGSNAT NPBWR2 NFATC3 CD59 FGF5 PLCE1 NGF TGFB3 RPL18A LIPF LAMC3 CDK4 UGT1A5 PRKAB1 PPARA PLCG1 PPP1R12B LAMA3 CAMK2D PRPF8 LTC4S ARPC1A POLR2A CALML3 CSNK1D PRKACG DUSP3 HSP90AA1 PIAS4 AKR1D1 UCK1 GAA LAMC1 FGF18 PIK3CG FASLG SLIT1 MAGI3 ATP1A2 RBX1 WAS BMP2 NFKB1 CD46 NCK1 PIK3CD EP300 ARAF GNAI2 ITGAV CACNA2D4 PEX19 GAMT PRPH CXCL12 CDH2 CSNK2B GLI2 CYP1A2 COL1A1 CDC27 TJP1 CHRM1 MAP3K2 GNA13 FBXW11 TNFRSF14 PLCZ1 NFATC4 C2 MAVS DGKA MSH2 PDE6C TAS2R13 CALM3

Column: 41598_2023_33059_MOESM4_ESM.xlsx-KEGG-geneset-IRAK4
Caption: contained the information of 186 KEGG pathways and the corresponding gene sets (Supplementary Table **S1**)  Supplementary Table S1
Genes (88): CDC25C ODC1 CDC25B CAMK2G CBLC GGT6 ECH1 ATP5PF VDAC3 DDX3Y TP53 SLIT3 MYBPC3 VDAC1 LAMA4 IFNE PIK3R1 TGFBR2 PLCB2 IRS2 CCND1 TNFRSF10B GRK1 LAMA2 AQP7 TAS2R19 DCK FZR1 CSNK1E CRK GPI GNA11 PI4KB WAS PLCG2 SESN1 SLC25A4 MAPKAPK2 ATF6 GSTA2 COL11A2 PARD6B RPL19 FCGR2C PRODH HLA-E HSPD1 ADH7 GNAI3 PRKAA2 DGKI TCF7L2 CD8A CDC42 UGT2B17 DERL1 PROS1 IL4 TGFB3 CALML5 H3-3B KIR2DL1 RELA PIK3CG ARAF GLI2 MET ABCA2 GSTK1 UQCRB ALDH3B2 HSD17B12 KLRD1 PDE6D APC TGFB2 PLCG1 ITGB1 PIK3R5 TLR4 EGFR CCL4L1 ADCY6 NPBWR1 AXIN2 UBE2L3 BMP7 PYCARD
